Paper: PMC13157670
Gene lists read by software from the paper's tables and supplementary files (Rummagene). Names were converted to human gene symbols, whatever the organism studied; row order is not kept.

Column: 13073_2026_1658_MOESM2_ESM.xlsx-Cluster_markers_top_20-gene
Genes (252): MAB21L1, QKI, BGN, PAX6, SFRP1, ST8SIA4, LRFN5, SARAF, KCNJ3, CCDC80, UBE2C, DCDC1, NUSAP1, MGP, CRISPLD1, CYP27A1, GPHN, NPAS3, ARID1B, BEST1, LMO7, SLC7A8, TYMS, NKAIN4, CKS2, GSTP1, DAAM1, UBE2S, FNDC3B, CRABP1, TMEM98, DAPL1, MAN2A1, CDKN1C, TNIK, EXOC4, COL6A2, SEPTIN11, COL11A1, COL5A1, BICC1, TRPM3, RIPOR2, CAP2, TOX, KIF5C, RBFOX1, MAGI2, CSGALNACT1, PCDH11X, ELN, SORBS2, NEDD4L, FBLN1, TMPO, SYT1, CRIM1, PPFIA2, GNB3, SLC3A2, COL8A1, TPM2, NCAM1, COL3A1, TFAP2B, ENAH, PTPRK, SSNA1, TARS1, EXT1, TRAPPC2L, DEK, COL6A1, CNTN1, COL1A1, DACH1, LAPTM4B, ROBO2, LIFR, SERPINF1, DCT, TFPI2, CNTNAP2, COL5A2, RBP1, TPD52L1, NELL2, NR2F1, DOCK10, PCDH9, SMC6, PRICKLE1, TSPAN5, GAP43, TENM3, FRZB, DOK5, GRIA4, GPM6B, CSMD1, RND3, MITF, TAGLN, ALKBH7, SOX2, CNTN4, MLLT11, TPM1, NKAIN2, DNAJC3, CYP1B1, ERBB4, SGIP1, NUPR1, SELENOW, CDH2, TMEM117, TNRC6A, TSC22D1, MECOM, TWIST1, RABGAP1L, ANK2, TTLL4, CTNNA2, NAV3, SDK1, ZNF106, CHD7, FBN1, TMEM176B, TPX2, OPCML, SAT1, HOMER3, MEF2C, SFRP2, FABP7, TPRN, ANXA1, RORA, DUSP4, MEIS1, SGCD, DLC1, MFGE8, BNC2, PMEL, DCN, MKI67, ARL4A, GRIA2, TUBA1B, COL6A3, MAP1B, RDH5, CCND2, NFIA, NBEA, LRP2, CRB1, APBB2, EBF1, BIRC5, IGFBP2, PTTG1, VPS13B, MYL9, MYT1L, CTSV, HSD17B2, PCOLCE, APOC1, CCSER1, POSTN, CDK1, PCLAF, MAP2, SORCS1, LGR4, MORC3, S100A11, LGALS1, CST3, CPAMD8, HMX1, FIGN, PRKG1, ALDH1A1, CADM2, PTPRD, PLCB4, TSPAN10, KIAA1958, NRXN1, PRC1, HMGB2, LUM, CDH11, CKS1B, TOP2A, UTRN, FZD3, FN1, EFNA5, STMN2, PARD3B, ID4, COL1A2, DCC, ADGRV1, FBXO32, TRPM1, PLD5, ADAMTSL3, NKAIN3, PAK3, SLC8A2, ROR1, KCND2, LRBA, UPK3B, MAGI1, CRYAB, CKB, TUBB3, DCX, TBX15, CADPS, VGLL3, ERC2, METRN, HTRA1, MGAT4C, SFRP5, STAC, NRG1, ATP1B1, CENPF, RELN, TTR, PRRX1, SMC4, APCDD1, CACNA2D1, ANGPT1, TMEM59, TUBB2B, ALK, SETBP1, UNC5C, TTC28
